Paper: PMC4856960 (part 1 of 4)
Gene lists read by software from the paper's tables and supplementary files (Rummagene). Names were converted to human gene symbols, whatever the organism studied; row order is not kept.

Column: supp_gkv1471_nar-01762-z-2015-File013.xlsx-Array_1_5fc_p_0_05_siE2F78-Unnamed_3
Caption: SUPPLEMENTARY DATA
Genes (855): AASDHPPT ABCB6 ABCC3 ABRAXAS1 ACSL3 ACSS2 ACTB ACTR3B ADAMTS1 ADAMTS4 ADARB1 ADGRG1 ADGRG2 ADGRG6 ADRB2 AFF1 AGFG2 AHR AIG1 AJUBA AK3 AKAP12 AKIRIN1 AKR1C1 AKR1C2 AKR1C3 AKR1C4 ALDH1A3 ALDH3A1 AMOTL2 ANGEL2 ANGPTL4 ANK3 ANKRD13A ANKRD2 ANKRD39 ANKRD46 ANO10 ANP32E ANXA1 ANXA3 AOC3 AP1M2 AP1S2 AP1S3 APAF1 APIP APOO APPL2 AREG ARFGAP2 ARFIP1 ARHGAP11A ARHGAP12 ARHGEF18 ARL6IP6 ARNT2 ARPC1A ARRDC3 ASAP1 ASB8 ASB9 ASZ1 ATAD1 ATF3 ATG12 ATG2A ATP11A ATP11C ATP2B4 ATP8B1 AZIN1 B3GNT2 BAG2 BCL7A BCLAF1 BDKRB1 BDNF BDP1 BIRC3 BLOC1S5 BLOC1S6 BLTP3A BMP2 BMP5 BNIP3L BORCS7 BORCS8 BRWD3 C10orf90 C11orf86 C1GALT1C1 C2orf68 C2orf92 C3orf80 C4BPA C4BPB C5orf24 CA12 CABLES1 CACNB2 CALD1 CAMKK1 CAMSAP1 CAMSAP2 CAPN10 CARD16 CARD6 CASP4 CASP5 CAVIN1 CBFB CBR3 CBX5 CCDC125 CCDC34 CCDC91 CCM2 CCN1 CCN2 CCN3 CCND1 CCNG1 CCNT2 CCSAP CD36 CD46 CD9 CDC14B CDC23 CDC45 CDC50A CDCA7 CDK12 CDK16 CDK2 CDK6 CDKN1B CDKN3 CDNF CDT1 CDYL CENPH CENPM CENPQ CENPU CEP19 CFB CFL2 CFLAR CGA CHCHD3 CHM CHML CHRNA9 CHURC1-FNTB CITED2 CKB CKS1B CLCN4 CLCN6 CLDN1 CLDN12 CLDND1 CLIP4 CMTR2 CNKSR3 CORO1C CPD CPLANE1 CRIM1 CRTC3 CSF2RA CSNK1E CSPG4 CSRP1 CSTF3 CTAGE9 CTDSPL2 CTNNA1 CTNNB1 CTPS1 CTTNBP2NL CUL4A CUL5 CUX1 CYB5R4 CYP1B1 CYP51A1 CYTH3 DAAM1 DAB2 DAG1 DAZAP2 DCAF12 DCBLD2 DCP1B DCP2 DCTN4 DCTN5 DCUN1D1 DDAH1 DDB2 DDIAS DDX60 DENND11 DENND6A DGCR2 DHCR24 DHCR7 DHFR DHFR2 DIDO1 DIP2B DKK1 DMAP1 DNAJB4 DNAJB9 DNAJC16 DOK7 DPY19L1 DPYSL2 DRC8 DSCC1 DUSP16 DUSP5 DUT DYNC1LI2 DYNLT2B DYRK2 E2F1 E2F2 E2F5 EDEM3 EDIL3 EEA1 EEF1E1 EFCAB11 EFEMP1 EFHD2 EGFR EI24 EIF3C EIF4E EIF4EBP2 EIF4G2 EIF4G3 ELAPOR1 EMP1 EMP2 ENOX1 EPAS1 EPB41L5 EPCAM EPS8 ERLIN1 ERLIN2 ESCO2 ETF1 ETV1 EXT1 FAAH2 FADS1 FAM111B FAM13C FAM174A FAM241A FAM91A1 FANCE FANCG FAP FBLN1 FBXO4 FBXO5 FDFT1 FGD4 FGFBP1 FGFR2 FHL2 FMN2 FMR1 FNDC3B FNIP2 FOXN4 FOXO6 FRAT2 FRMD8 FTHL17 FTSJ1 FYN FZD10 FZD4 FZD6 GABARAPL1 GADD45B GALNT2 GALNT7 GATA6 GATM GBE1 GCC1 GDA GDE1 GDF15 GHITM GINS1 GINS2 GINS4 GLA GLRX GLS GLUL GMCL1 GOLGA3 GOLT1B GOSR2 GPER1 GPHN GPRC5A GSN GTF3A GULP1 GXYLT1 H1-0 H2BC12 HADH HAUS1 HDGFL3 HECA HEG1 HERC5 HEXIM1 HHAT HINT3 HIPK2 HIPK3 HJURP HMGB3 HMGCR HMGCS1 HMGN1 HMGN2 HMGN5 HNMT HNRNPA0 HNRNPA1 HOMER1 HPS5 HSD17B12 HSD17B7 HSPA14 HTR1D HTRA1 ICMT IDI1 IER3 IER3IP1 IFI44 IFIT1 IFIT2 IFIT3 IFNAR1 IFRD1 IGF2BP2 IGIP IGSF10 IL17RB IL18 IL1RAP IL20RB IMPA2 INF2 INO80D INSL4 IQCK IREB2 IRS1 ISCA2 ISG15 ITPR1 ITPR3 JAK1 JDP2 JMJD7-PLA2G4B KAT14 KATNBL1 KCNJ2 KCNQ1 KDM5B KIF5B KLF3 KLHL28 KLHL5 KLRK1 KMT5B KPNA4 KRCC1 KRT80 LAMA1 LAMC1 LAMP2 LARS2 LBR LCLAT1 LFNG LGALS1 LGR4 LIMA1 LIMD1 LLGL2 LMBRD2 LMNB1 LMO7 LMTK2 LPIN1 LRATD2 LRR1 LRRC1 LRRC58 LRRFIP2 LSM12 LSS LY6K LYN LYPLA1 LZTR1 MAFG MAK16 MAP2K4 MAPKAP1 MAT2B MB21D2 MBNL1 MBP MCM6 MCUB MDFIC MED10 MED30 MEST METRNL METTL9 MFF MFSD12 MGAT2 MGLL MGME1 MID1 MIGA1 MISP MITF MKRN2 MLH1 MMP24 MND1 MOB3B MOSPD1 MOSPD2 MPDZ MPP1 MRPL30 MRPS5 MRPS6 MSH6 MSMO1 MSN MT1H MTAP MTARC1 MTHFD1 MTHFD2 MTMR4 MTO1 MTPN MTR MTRES1 MUSK MVD MYB MYLIP MYLK N4BP2L2 NAA35 NAA50 NAP1L1 NAPG NCBP2 NCEH1 NDC1 NDFIP2 NDST1 NECAP1 NEDD9 NEFH NEU1 NEURL1B NEXN NF2 NFIA NFIB NIN NINJ2 NKD2 NMD3 NMRK1 NOX4 NPC1 NR4A1 NRP1 NSD2 NT5C2 NT5M NUAK1 NUAK2 NUDT21 NUDT7 NUFIP2 NUP98 NUPR1 NUSAP1 NXT2 OASL OGFRL1 OLFM1 OLFML2A OLR1 OSTM1 OTUD6B OTULINL P3H2 PABPC1 PABPC3 PACRGL PAFAH1B1 PAIP1 PANK3 PAPSS1 PARD6B PBK PCID2 PCMTD1 PCNA PCOLCE2 PCSK9 PCYOX1 PDCD4 PDE2A PDE5A PDGFRB PDHX PDLIM5 PEA15 PER2 PERP PFKM PGM2L1 PHACTR4 PHF20 PHLDA2 PHLDB2 PIGH PIGK PIK3C2B PIK3CB PIK3R3 PIKFYVE PIP4K2A PITX1 PKN2 PKP2 PKP4 PLAC8 PLAGL2 PLAT PLCB4 PLEKHA1 PLEKHB2 PLIN2 PLK2 PLS1 PLSCR1 PLSCR4 PLXNA1 PLXND1 PODXL POLD3 POLR3C POLR3G PPAT PPFIBP1 PPP1R9A PPP2R5C PPP3R1 PPP6R3 PRC1 PREP PRMT3 PRRC2C PRRG1 PSPC1 PTBP3 PTGER4 PTGS1 PTP4A1 PTP4A2 PTPN2 PTPRR PTTG1IP PYGL RAB10 RAB27A RAB2B RABGAP1 RAD51 RALA RASSF2 RB1CC1 RBMS1 RBPJ RBPMS2 RC3H2 RCN1 RCOR2 REP15 RETREG3 RFK RFTN1 RHOB RIBC2 RIC1 RIDA RIGI RIPK1 RMDN3 RMI2 RMND5A RND3 RNF11 RNF130 RNF144B RNF19A ROBO1 ROCK2 RPRD1A RPS27L RRAGD RRM2 RRM2B RTKN2 RYBP S100A2 S1PR3 SAC3D1 SACM1L SAMD12 SCAMP1 SCML1 SCN1A SCYL3 SDCBP SEC14L1 SEC24A SECTM1 SEPTIN10 SEPTIN7 SESTD1 SETD7 SFXN1 SGCB SGK1 SGK3 SGMS1 SH3D19 SH3YL1 SHROOM3 SKA3 SLBP SLC10A3 SLC16A1 SLC16A7 SLC19A2 SLC22A4 SLC25A22 SLC25A23 SLC2A3 SLC30A5 SLC31A1 SLC35D2 SLC3A2 SLC41A2 SLC49A4 SLC6A8 SLC7A5 SLF1 SMAD3 SMAP1 SMARCAD1 SMCHD1 SMG1 SMG5 SMIM13 SMIM14 SMIM19 SMIM7 SNAP23 SNAPC3 SNRNP200 SOAT1 SORBS1 SPAG1 SPAG9 SPC25 SPEF2 SPG21 SPINK4 SPON2 SPOPL SPSB1 SPSB2 SQLE SQOR SRD5A1 STAM STAT5B STAU2 STK17B STMN1 STMN4 STX7 STYX SUV39H2 SVIP SYCE2 SYNPO SYPL1 SYTL4 TAF12 TAF5L TAF6 TANC1 TBC1D12 TBL1XR1 TBX1 TCAIM TCEA3 TCF19 TCIM TDRKH TENT5A TERF2 TGFB1 TGFB2 TGOLN2 THRA THUMPD1 TIMM10B TIPIN TK1 TK2 TLCD4 TM4SF1 TMCC1 TMED2 TMEM106B TMEM107 TMEM123 TMEM158 TMEM168 TMEM181 TMEM45B TMEM64 TMEM97 TMPO TMTC1 TMTC3 TMTC4 TMX1 TNFRSF10B TNFRSF12A TOR1AIP2 TOR1B TPCN1 TPM1 TRIM23 TRIQK TRMT11 TRMT5 TSC22D2 TSEN2 TSN TSPAN12 TSPAN3 TSR2 TST TTL TTPAL TUBE1 TUBG1 TUFT1 TVP23B TVP23C TXNDC12 TXNRD1 TYRP1 UAP1 UBA5 UBE2C UBE2Q2 UBE2Z UBE4B UBXN8 UCHL3 UHMK1 UMAD1 UNG UPF1 USP31 USP33 USP45 VAV3 VEGFC VMA21 VWA5A WBP1L WDFY1 WDR45B WDR53 WDR76 WEE1 WFDC1 WLS WNT10B WNT5A WTAP WWC1 WWC2 XIAP YWHAH ZC3H11A ZC3H7B ZC3HAV1 ZCCHC2 ZCWPW1 ZDHHC17 ZDHHC21 ZEB1 ZFYVE16 ZFYVE21 ZMYM4 ZNF165 ZNF264 ZNF268 ZNF367 ZNF534 ZXDB

Column: supp_gkv1471_nar-01762-z-2015-File013.xlsx-Array_1_5fc_p_0_05_siE2F78-Unnamed_4
Caption: SUPPLEMENTARY DATA
Genes (883): AASDHPPT ABCB6 ABCC3 ABRAXAS1 ACSL3 ACSS2 ACTB ACTR3B ACVR2B ADAMTS1 ADAMTS4 ADARB1 ADGRG1 ADGRG2 ADGRG6 ADRB2 AFF1 AGFG2 AHR AIG1 AJUBA AK3 AKAP12 AKIRIN1 AKR1C1 AKR1C2 AKR1C3 AKR1C4 ALDH1A3 ALDH3A1 AMOTL2 ANAPC1 ANGEL2 ANGPTL4 ANK3 ANKRD13A ANKRD2 ANKRD39 ANKRD46 ANO10 ANP32E ANXA1 ANXA3 AOC3 AP1M2 AP1S2 AP1S3 APAF1 APIP APOO APPL2 AREG ARFGAP2 ARFIP1 ARHGAP11A ARHGAP12 ARHGAP42 ARHGEF18 ARL6IP6 ARNT2 ARPC1A ARRDC3 ASAP1 ASB8 ASB9 ASZ1 ATAD1 ATF3 ATG12 ATG2A ATP11A ATP11C ATP2B4 ATP8B1 AZIN1 B3GNT2 BAG2 BCL7A BCLAF1 BDKRB1 BDNF BDP1 BIRC3 BLOC1S5 BLOC1S6 BLTP3A BMP2 BMP5 BNIP3L BORCS7 BORCS8 BRWD3 BTBD1 C10orf90 C11orf86 C16orf95 C1GALT1C1 C2orf15 C2orf68 C4BPA C4BPB C5orf24 CA12 CABLES1 CACNB2 CALD1 CAMKK1 CAMSAP1 CAMSAP2 CANX CAPN10 CARD16 CARD6 CASP4 CASP5 CAVIN1 CBFB CBR3 CBX5 CCDC125 CCDC34 CCDC91 CCL5 CCM2 CCN1 CCN2 CCND1 CCNG1 CCNT2 CCSAP CD36 CD46 CD9 CDC14B CDC23 CDC45 CDC50A CDCA7 CDK12 CDK16 CDK2 CDK6 CDKN1B CDKN3 CDNF CDT1 CDYL CENPH CENPM CENPQ CENPU CEP19 CFB CFL2 CFLAR CGA CHCHD3 CHM CHML CHRNA9 CIAO1 CITED2 CKB CKS1B CLCN4 CLCN6 CLDN1 CLDN12 CLDND1 CLIP4 CMTR2 CNKSR3 COPA CORO1C CPD CPLANE1 CRIM1 CRTC3 CSF2RA CSNK1E CSPG4 CSRP1 CSTF3 CTAGE4 CTAGE9 CTDSPL2 CTNNA1 CTNNB1 CTPS1 CTTNBP2NL CUL4A CUL5 CUX1 CYB5R4 CYP1B1 CYP51A1 CYTH3 DAAM1 DAB2 DAG1 DAZAP2 DBT DCAF12 DCBLD2 DCP1B DCP2 DCTN4 DCTN5 DCUN1D1 DDAH1 DDB2 DDIAS DDX60 DENND11 DENND6A DGCR2 DHCR24 DHCR7 DHFR DHFR2 DIDO1 DIP2B DKK1 DMAP1 DNAJB4 DNAJB9 DNAJC16 DOK7 DPY19L1 DPYSL2 DRC8 DSCC1 DUSP16 DUSP5 DUT DYNC1LI2 DYNLT2B DYRK2 E2F1 E2F2 E2F5 EDEM3 EDIL3 EEA1 EEF1E1 EFCAB11 EFEMP1 EFHD2 EGFR EI24 EIF3C EIF4E EIF4EBP2 EIF4G2 EIF4G3 ELAPOR1 EMP1 EMP2 ENOX1 EPAS1 EPB41L5 EPCAM EPS8 ERLIN1 ERLIN2 ESCO2 ETF1 ETV1 EXT1 FAAH2 FADS1 FAM111B FAM13C FAM174A FAM241A FAM91A1 FANCE FANCG FAP FBLN1 FBXO4 FBXO5 FDFT1 FGD4 FGFBP1 FGFR2 FHL2 FMN2 FMR1 FNDC3B FNIP2 FNTB FOXN4 FOXO6 FRAT2 FRMD8 FTHL17 FTSJ1 FYN FZD10 FZD4 FZD6 GABARAPL1 GADD45B GALNT2 GALNT7 GATA6 GATM GBE1 GCC1 GDA GDE1 GDF15 GHITM GINS1 GINS2 GINS4 GLA GLRX GLS GLUL GMCL1 GMCL2 GNB4 GOLGA3 GOLT1B GOSR2 GPD2 GPER1 GPHN GPR180 GPRC5A GSN GTF3A GULP1 GXYLT1 H1-0 H2BC12 HADH HAUS1 HDGFL3 HECA HEG1 HERC5 HEXIM1 HHAT HINT3 HIPK2 HIPK3 HJURP HMGB3 HMGCR HMGCS1 HMGN1 HMGN2 HMGN5 HNMT HNRNPA0 HNRNPA1 HNRNPA1L2 HOMER1 HPS5 HSD17B12 HSD17B7 HSP90AA1 HSPA14 HTR1D HTRA1 ICMT IDI1 IER3 IER3IP1 IFI44 IFIT1 IFIT2 IFIT3 IFNAR1 IFRD1 IGF2BP2 IGIP IGSF10 IL17RB IL18 IL1RAP IL20RB IMPA2 INF2 INO80D INSL4 IQCK IREB2 IRS1 ISCA2 ISG15 ITPR1 ITPR3 JAK1 JDP2 JMJD7-PLA2G4B KATNBL1 KCNJ12 KCNJ2 KCNQ1 KDM5B KIF5B KLF3 KLHL23 KLHL24 KLHL28 KLHL5 KLRK1 KMT5B KPNA4 KRCC1 KRT80 LAMA1 LAMC1 LAMP2 LARS2 LBR LCLAT1 LFNG LGALS1 LGR4 LIMA1 LIMD1 LLGL2 LMBRD2 LMNB1 LMO7 LMTK2 LPIN1 LRATD2 LRR1 LRRC1 LRRC58 LRRFIP2 LSM12 LSS LY6K LYN LYPLA1 LZTR1 MAFG MAK16 MAP2K4 MAPKAP1 MAT2B MB21D2 MBNL1 MBP MCM6 MCUB MDFIC MED10 MED30 MEST METRNL METTL9 MFF MFSD12 MGAT2 MGLL MGME1 MID1 MIGA1 MISP MITF MKRN2 MLH1 MMP24 MND1 MOB3B MOSPD1 MOSPD2 MPDZ MPP1 MRPL19 MRPL30 MRPS5 MRPS6 MSH6 MSMO1 MSN MT1H MTAP MTARC1 MTHFD1 MTHFD2 MTMR4 MTO1 MTPN MTR MTRES1 MUSK MVD MYB MYLIP MYLK MYO19 N4BP2L2 NAA35 NAA50 NAP1L1 NAPG NCBP2 NCEH1 NDC1 NDFIP2 NDST1 NECAP1 NEDD9 NEFH NEU1 NEURL1B NEXN NF2 NFIA NFIB NIN NINJ2 NKD2 NMD3 NMRK1 NOX4 NPC1 NR4A1 NRP1 NSD2 NT5C2 NT5M NUAK1 NUAK2 NUDT21 NUDT7 NUFIP2 NUP98 NUPR1 NUSAP1 NXT2 OASL OGFRL1 OLFM1 OLFML2A OLR1 OSTM1 OTUD6B OTULINL P3H2 PABPC1 PABPC3 PACRGL PAFAH1B1 PAGR1 PAIP1 PANK3 PAPSS1 PARD6B PBK PCID2 PCMTD1 PCNA PCOLCE2 PCSK9 PCYOX1 PDCD4 PDE2A PDE5A PDGFRB PDHX PDLIM5 PEA15 PER2 PERP PEX13 PFKM PGM2L1 PHACTR4 PHC3 PHF20 PHLDA2 PHLDB2 PIGH PIGK PIGW PIK3C2B PIK3CB PIK3R3 PIKFYVE PIP4K2A PITX1 PKN2 PKP2 PKP4 PLAC8 PLAGL2 PLAT PLCB4 PLEKHA1 PLEKHB2 PLIN2 PLK2 PLS1 PLSCR1 PLSCR4 PLXNA1 PLXND1 PODXL POLD3 POLR3C POLR3G PPAT PPFIBP1 PPP1R9A PPP2R5C PPP3R1 PPP6R3 PRC1 PREP PRMT3 PRRC2C PRRG1 PSPC1 PTBP3 PTGER4 PTGS1 PTP4A1 PTP4A2 PTPN2 PTPRR PTTG1IP PYGL RAB10 RAB27A RAB2B RABGAP1 RAD51 RALA RASSF2 RASSF5 RB1CC1 RBMS1 RBPJ RBPMS2 RC3H2 RCN1 RCOR2 RELL1 REP15 RETREG3 RFTN1 RHOB RIBC2 RIC1 RIDA RIGI RIPK1 RMDN3 RMI2 RMND5A RND3 RNF11 RNF130 RNF144B RNF19A ROBO1 ROCK2 RPRD1A RPS27L RRAGD RRM2 RRM2B RTKN2 RYBP S100A2 S1PR3 SAC3D1 SACM1L SAMD12 SCAMP1 SCML1 SCN1A SCYL3 SDCBP SEC14L1 SEC24A SECTM1 SEPTIN10 SEPTIN7 SESTD1 SETD7 SFXN1 SGCB SGK1 SGK3 SGMS1 SH3D19 SH3YL1 SHROOM3 SKA3 SLBP SLC10A3 SLC16A1 SLC16A7 SLC19A2 SLC22A4 SLC25A22 SLC25A23 SLC2A3 SLC30A5 SLC31A1 SLC35D2 SLC3A2 SLC41A2 SLC49A4 SLC6A8 SLC7A5 SLF1 SMAD1 SMAD3 SMAP1 SMARCAD1 SMCHD1 SMG1 SMG5 SMIM14 SMIM19 SMIM7 SNAP23 SNAPC3 SNRNP200 SOAT1 SOD2 SORBS1 SPAG1 SPAG9 SPC25 SPEF2 SPG21 SPINK4 SPON2 SPOPL SPSB1 SPSB2 SQLE SQOR SRD5A1 STAM STAT5B STAU2 STK17B STMN1 STMN4 STX7 STYX SUV39H2 SVIP SYCE2 SYNPO SYPL1 SYTL4 TAF12 TAF5L TAF6 TANC1 TARP TBC1D12 TBL1XR1 TBX1 TCAIM TCEA3 TCF19 TCIM TDRKH TENT5A TERF2 TGFB1 TGFB2 TGOLN2 THRA THUMPD1 TIGAR TIMM10B TIPIN TK1 TK2 TLCD4 TM4SF1 TMCC1 TMED2 TMEM106B TMEM107 TMEM123 TMEM158 TMEM168 TMEM181 TMEM45B TMEM64 TMEM97 TMPO TMTC1 TMTC3 TMTC4 TMX1 TNFRSF10B TNFRSF12A TOR1AIP2 TOR1B TPCN1 TPM1 TPPP TRIM23 TRIQK TRMT11 TRMT5 TSC22D2 TSEN2 TSN TSPAN12 TSPAN3 TSR2 TST TTL TTPAL TUBE1 TUBG1 TUFT1 TVP23B TXNDC12 TXNRD1 TYRP1 UAP1 UBA5 UBE2C UBE2Q2 UBE2Z UBE4B UBXN8 UCHL3 UHMK1 UHRF1 UNG UPF1 USP31 USP33 USP45 VAV3 VEGFC VMA21 VWA5A WBP1L WDFY1 WDR45B WDR53 WDR76 WEE1 WFDC1 WLS WNT10B WNT5A WTAP WWC1 WWC2 XIAP YWHAH ZC3H11A ZC3H7B ZC3HAV1 ZCCHC2 ZCWPW1 ZDHHC17 ZDHHC21 ZEB1 ZFYVE16 ZFYVE21 ZMYM4 ZNF165 ZNF264 ZNF268 ZNF367 ZNF534 ZNF8 ZXDB

Column: supp_gkv1471_nar-01762-z-2015-File013.xlsx-Array_1_5fc_p_0_05_siE2F7-Unnamed_3
Caption: SUPPLEMENTARY DATA
Genes (866): AASDHPPT ABCC3 ABHD15 ABHD17C ABLIM1 ABRA ABRAXAS1 ACAT1 ACOX1 ACSL3 ACSS2 ACTL6B ACTR3B ADAMTS1 ADARB1 ADGRL2 AFF1 AIG1 AJUBA AK2 AK3 AKAP12 AKAP13 AKIRIN1 AKR1C1 AKR1C2 AKR1C3 AKR1C4 ALDH3A1 ALPK2 AMOTL2 AMY1B ANAPC1 ANGPTL4 ANKRD10 ANKRD13A ANKRD2 ANKRD39 ANKRD46 ANO10 ANP32A ANXA1 ANXA3 AOC3 AOX1 AP1M2 AP1S3 AP3M1 APAF1 APIP APOO APPL2 AQR AREG ARFGAP2 ARFIP1 ARHGAP11A ARHGAP12 ARHGAP45 ARHGEF18 ARHGEF40 ARL5A ARNT2 ARPC1A ASAP1 ASB8 ASB9 ASNS ASPH ASZ1 ATAD1 ATF3 ATG12 ATG2A ATP11A ATP11C ATP8B1 AZIN1 BAG2 BCL3 BCLAF1 BDKRB1 BDNF BDP1 BFSP1 BICD1 BIRC3 BLOC1S2 BLOC1S5 BLOC1S6 BMP2 BMP5 BNIP3L BORCS7 BORCS8 BRWD3 C10orf90 C11orf86 C1GALT1C1 C1RL C2orf68 C2orf92 C3orf80 C4BPA C4BPB CA12 CABLES1 CACNA1I CACNB2 CAMKK1 CAMSAP1 CAMSAP2 CANX CAPN10 CASP4 CASP5 CAT CAVIN1 CBFB CBX5 CCDC125 CCN1 CCN2 CCN3 CCND1 CCNT2 CCNYL1 CCSAP CD2AP CD36 CD46 CD9 CDC23 CDCA4 CDK12 CDK16 CDK6 CDKN3 CDNF CDON CDYL CENPQ CEP19 CEP20 CFB CFL2 CFLAR CGA CHCHD3 CHCHD7 CHML CHRDL2 CHRNA9 CHURC1-FNTB CIPC CITED2 CKAP2 CKS1B CLASP1 CLCN4 CLCN6 CLDN1 CLDND1 CMKLR2 CMTM6 CMTR2 CNKSR3 COL1A1 COL5A1 CORO1C CPD CPLANE1 CPS1 CRIM1 CRTC3 CSF2RA CSNK1E CSPG4 CSRP1 CTAGE9 CTDSPL CTDSPL2 CTNNA1 CTNNB1 CTPS1 CTTNBP2NL CUL4A CUX1 CXADR CXCR4 CYB5R4 CYBRD1 CYP1B1 CYP51A1 CYTH3 DAAM1 DAB2 DAG1 DCAF12 DCBLD2 DCP1B DCP2 DCTN4 DCTN5 DDAH1 DDB2 DENND6A DHCR24 DHFR DIDO1 DIP2B DKK1 DMAP1 DNAH14 DNAJB4 DNAJB9 DOCK5 DOK3 DOK7 DPY19L1 DPYSL2 DRC8 DST DUSP5 DYNC1LI2 DYNLT2B DYRK2 E2F2 E2F5 EDEM3 EDIL3 EEF1AKMT2 EEF1E1 EFCAB11 EFEMP1 EFHD2 EGFR EI24 EIF3C EIF4E EIF4EBP1 EIF4EBP2 EIF4G2 EIF4G3 EIF5A2 ELAPOR1 EMP1 EMP2 ENOX1 EPAS1 EPB41L5 EPCAM EPS8 ERLIN1 ERLIN2 ETF1 ETV1 EXOC2 FADS1 FAM111B FAM162A FAM174A FAM241A FAM53B FAM91A1 FAP FBLN1 FBXO4 FDFT1 FGD4 FGFBP1 FGFR2 FHL1 FHL2 FMN2 FMR1 FOXO6 FRAT2 FRMD8 FTSJ1 FUCA2 FYN FZD10 FZD4 G3BP2 GABARAPL1 GABRE GADD45B GALNT2 GATM GCC1 GCOM1 GDA GDF15 GEMIN5 GHITM GINS1 GLA GLP2R GLS GLUL GMCL1 GNAS GNL3L GOLGA3 GOLT1B GOSR2 GPER1 GPR155 GPRC5A GPT2 GRPEL2 GSN GTPBP10 GUF1 GULP1 GXYLT1 H1-0 HACD2 HADH HDGFL3 HEATR5A HECA HEG1 HERC5 HEXIM1 HINT3 HIPK2 HIPK3 HMGB3 HMGCR HMGCS1 HMGN1 HMGN2 HNMT HNRNPA0 HOMER1 HPS5 HS2ST1 HSD17B12 HSD17B7 HSP90AB1 HSPB7 HTR1D HTRA1 IARS1 ICMT IDI1 IDNK IER3 IER3IP1 IFI44 IFIT1 IFIT2 IFIT3 IFITM3 IFNAR1 IFRD1 IGIP IGSF10 IKBIP IL17A IL17RB IL1RAP IL20RB IMPA2 INF2 INO80D INSL4 IQCK ISCA2 ITPR1 JAK1 JDP2 JMJD7-PLA2G4B KAT14 KATNBL1 KAZALD1 KCNQ1 KDM5B KIF20B KLHL28 KLHL42 KLHL5 KLRC1 KLRK1 KMT5B KPNA4 KRCC1 KRR1 KRT34 KRT80 KY LAMA1 LAMP2 LAMTOR2 LANCL1 LARS2 LBR LCLAT1 LDLRAD3 LFNG LGALS1 LGALS3 LGR4 LIMA1 LLGL2 LMAN1 LMBRD2 LMNB1 LMO7 LMTK1 LMTK2 LNX2 LPIN1 LRP1 LRP11 LRRC58 LRRFIP2 LSM12 LSM14A LSS LYN LYRM9 MAFG MAK16 MAPKAP1 MAT2B MB21D2 MBNL1 MBOAT7 MBP MDFIC MED10 MED30 MEGF9 MEST METRNL METTL9 MFF MFSD12 MGLL MGME1 MIA2 MIA3 MID1 MIER2 MIGA1 MISP MITF MKNK2 MKRN1 MKRN2 MMP24 MOB3B MOSPD1 MOSPD2 MPZL3 MRPL30 MRPS5 MSANTD4 MSI2 MSMO1 MSN MT1H MT2A MTAP MTARC1 MTHFD2 MTHFS MTO1 MTPN MTRES1 MUSK MVD MYADM MYLIP MYLK NAB1 NAP1L1 NAPG NCBP2 NCEH1 NCSTN NDFIP2 NDST1 NECAP1 NEDD9 NEFH NEURL1B NEXN NF2 NFIA NFIB NIN NINJ2 NKD2 NMD3 NMRK1 NOLC1 NOTCH2 NOX4 NPC1 NR4A1 NRP1 NT5C2 NT5E NT5M NUAK1 NUAK2 NUDT21 NUDT7 NUP98 NUPR1 NXT2 OASL ODC1 OGFRL1 OLFM1 OLFML2A OLR1 OSBPL5 OSTM1 P3H2 PABPC1 PADI3 PAFAH1B1 PALS1 PANK3 PAPSS1 PCID2 PCK2 PCNA PCOLCE2 PCSK9 PCYOX1 PDCD4 PDE2A PDE5A PDGFRB PDHX PDLIM5 PEA15 PER2 PERP PFKM PGM3 PHACTR4 PHF20 PHLDA2 PIGK PIK3CB PIK3R3 PIKFYVE PIP4K2A PITX1 PKN2 PKP2 PKP4 PLAC8 PLAGL2 PLAT PLCB4 PLEKHA1 PLEKHB2 PLIN2 PLOD2 PLS1 PLSCR4 PLXNA1 PLXND1 PML POLR3C POLR3G POT1 PPEF1 PPFIBP1 PPP1R9A PPP2R5C PPP3R1 PPP6R3 PRB2 PRDX3 PREP PRMT3 PRR7 PRRC2C PRRG1 PSCA PSME3IP1 PSME4 PSPC1 PTBP3 PTCD2 PTGER4 PTGS1 PTK2 PTP4A1 PTP4A2 PTPN2 PTPRR PTTG1IP PXDC1 PYGL QDPR RAB10 RAB12 RAB2B RAB5C RABGAP1 RALA RAP2A RAP2C RBBP6 RBM47 RBMS1 RBPJ RBPMS2 RC3H2 RCN1 RCOR2 REP15 RFK RFTN1 RGS4 RGS5 RHOB RIBC2 RIC1 RIDA RIGI RIPK1 RMDN3 RMI2 RMND5A RND3 RNF11 RNF130 RNF141 RNF144B ROBO1 ROCK2 RPRD1A RPS27L RRAGD RRM2 RRM2B RTKN2 RYBP S100A2 S100A3 S100A4 S1PR3 SACM1L SAMD12 SCAMP1 SCARA5 SCML1 SCYL3 SEC14L1 SEC16A SEC24A SECTM1 SEL1L SEPTIN10 SEPTIN2 SEPTIN7 SERPINB5 SERTAD3 SESN1 SESTD1 SETD7 SFXN1 SGCB SGK3 SH3D19 SH3RF1 SH3YL1 SLC19A2 SLC22A4 SLC25A22 SLC25A23 SLC2A4RG SLC30A5 SLC30A7 SLC31A1 SLC35A4 SLC35D2 SLC3A2 SLC45A4 SLC49A4 SLC6A15 SLC6A8 SLC7A5 SMAD3 SMAP1 SMARCAD1 SMG1 SMG5 SMIM13 SMIM14 SMIM19 SMIM7 SMN1 SMURF1 SNAP23 SNAPC3 SNRNP200 SOAT1 SORBS1 SPAG1 SPEF2 SPG21 SPINK4 SPON2 SPOPL SPSB2 SPTBN1 SPTLC1 SQLE SQOR SREK1IP1 SRPK2 STAM STAT5B STK17B STK32B STRA6 STX17 STX7 STYX SULF2 SUN1 SUV39H2 SYCE2 SYNPO SYPL1 SYTL4 TAF12 TAF5L TAF6 TANC1 TANC2 TANK TATDN3 TBC1D12 TBX1 TCAIM TCEA3 TCF19 TCFL5 TCIM TERF2 TGFB1 TGFB2 TGFBI TGOLN2 THRA THUMPD1 TIMM10B TJP2 TK2 TM4SF1 TMED2 TMEM106B TMEM107 TMEM123 TMEM158 TMEM168 TMEM37 TMEM45B TMEM50A TMEM64 TMPO TMTC1 TMTC3 TMTC4 TMX1 TNFRSF10B TNFRSF10D TNFRSF12A TOR1AIP2 TOR1B TOR3A TPM1 TRIOBP TRIQK TRMT11 TRMT5 TSC22D2 TSEN2 TSN TSPAN12 TSR2 TST TTC19 TTL TTPAL TUBB TUBG1 TUFT1 TVP23A TVP23B TVP23C TXNDC12 TXNRD1 TYRP1 UAP1 UBA5 UBE2C UBE2Z UBE4B UBXN8 UCHL3 UGT1A6 UHMK1 UPF1 USP31 USP33 USP45 USP47 UST VAMP7 VAV3 VCL VEGFC VMA21 VMA22 VPS26A VWA5A WBP1L WDFY1 WDR33 WDR45B WDR53 WFDC1 WLS WNT10B WTAP WWC1 YPEL2 YWHAH ZBED1 ZC3H11A ZC3H11B ZC3HAV1 ZCCHC2 ZDHHC11 ZDHHC11B ZDHHC21 ZDHHC3 ZEB1 ZFHX3 ZFYVE16 ZFYVE21 ZMPSTE24 ZMYM4 ZNF165 ZNF177 ZNF250 ZNF264 ZNF268 ZNF512 ZNF652 ZNF664 ZNF703

Column: supp_gkv1471_nar-01762-z-2015-File013.xlsx-Array_1_5fc_p_0_05_siE2F7-Unnamed_4
Caption: SUPPLEMENTARY DATA
Genes (898): AAK1 AASDHPPT ABCC3 ABHD15 ABHD17C ABLIM1 ABRA ABRAXAS1 ACACA ACAT1 ACOX1 ACSL3 ACSS2 ACTL6B ACTR3B ACVR2B ADAMTS1 ADARB1 ADGRL2 AFF1 AIG1 AJUBA AK2 AK3 AKAP12 AKAP13 AKIRIN1 AKR1C1 AKR1C2 AKR1C3 AKR1C4 ALDH3A1 ALPK2 AMOTL2 AMY1B ANAPC1 ANGPTL4 ANKRD10 ANKRD13A ANKRD2 ANKRD39 ANKRD46 ANO10 ANP32A ANXA1 ANXA3 AOC3 AOX1 AP1M2 AP1S3 AP3M1 APAF1 APIP APOO APPL2 AQR AREG ARFGAP2 ARFIP1 ARHGAP11A ARHGAP12 ARHGAP42 ARHGAP45 ARHGEF18 ARHGEF40 ARL5A ARNT2 ARPC1A ASAP1 ASB8 ASB9 ASNS ASPH ASZ1 ATAD1 ATF3 ATG12 ATG2A ATP11A ATP11C ATP8B1 ATXN8 AZIN1 BAG2 BCL3 BCLAF1 BDKRB1 BDNF BDP1 BFSP1 BICD1 BIRC3 BLOC1S2 BLOC1S5 BLOC1S6 BMP2 BMP5 BNIP3L BORCS7 BRWD3 BTBD1 C10orf90 C11orf86 C1GALT1C1 C1RL C2orf68 C4BPA C4BPB CA12 CABLES1 CACNA1I CACNB2 CAMKK1 CAMSAP1 CAMSAP2 CANX CAPN10 CASP4 CASP5 CAT CAVIN1 CBFB CBX5 CCDC125 CCL5 CCN1 CCN2 CCND1 CCNT2 CCNYL1 CCSAP CD2AP CD36 CD46 CD9 CDC23 CDCA4 CDK12 CDK16 CDK6 CDKN3 CDNF CDON CDYL CENPQ CEP19 CEP20 CFB CFL2 CFLAR CGA CHCHD3 CHCHD7 CHML CHN2 CHRDL2 CHRNA9 CIPC CISD3 CITED2 CKAP2 CKS1B CLASP1 CLCN4 CLCN6 CLDN1 CLDND1 CMKLR2 CMTM6 CMTR2 CNKSR3 CNOT7 COL1A1 COL5A1 COPA CORO1C CPD CPLANE1 CPS1 CRIM1 CRTC3 CSF2RA CSNK1E CSPG4 CSRP1 CTAGE4 CTAGE9 CTDSPL CTDSPL2 CTNNA1 CTNNB1 CTPS1 CTTNBP2NL CUL4A CUX1 CXADR CXCR4 CYB5R4 CYBRD1 CYP1B1 CYP51A1 CYTH3 DAAM1 DAB2 DAG1 DBT DCAF12 DCBLD2 DCP1B DCP2 DCTN4 DCTN5 DDAH1 DDB2 DENND6A DHCR24 DHFR DIDO1 DIP2B DKK1 DMAP1 DNAH14 DNAJB4 DNAJB9 DOCK5 DOK3 DOK7 DPY19L1 DPYSL2 DRC8 DST DUSP5 DYNC1LI2 DYNLT2B DYRK2 E2F2 E2F5 EDEM3 EDIL3 EEF1AKMT2 EEF1E1 EFCAB11 EFEMP1 EFHD2 EGFR EI24 EIF3C EIF4E EIF4EBP1 EIF4EBP2 EIF4G2 EIF4G3 EIF5A2 ELAPOR1 EMP1 EMP2 ENOX1 EPAS1 EPB41L5 EPCAM EPS8 ERLIN1 ERLIN2 ETF1 ETV1 EXOC2 FADS1 FAM111B FAM162A FAM174A FAM241A FAM53B FAM91A1 FAP FBLN1 FBXO4 FDFT1 FGD4 FGFBP1 FGFR2 FHL1 FHL2 FLYWCH1 FMN2 FMR1 FNTB FOXO6 FRAT2 FRMD8 FTSJ1 FUCA2 FYN FZD10 FZD4 G3BP2 GABARAPL1 GABRE GADD45B GALNT2 GATM GCC1 GCOM1 GDA GDF15 GEMIN5 GHITM GINS1 GLA GLP2R GLS GLUL GMCL1 GMCL2 GNAS GNB4 GNL3L GOLGA3 GOLT1B GOSR2 GPD2 GPER1 GPR155 GPR180 GPRC5A GPT2 GRPEL2 GSN GTPBP10 GUF1 GULP1 GXYLT1 H1-0 HACD2 HADH HDGFL3 HEATR5A HECA HEG1 HERC5 HEXIM1 HINT3 HIPK2 HIPK3 HMGB3 HMGCR HMGCS1 HMGN1 HMGN2 HMGXB3 HNMT HNRNPA0 HOMER1 HPS5 HS2ST1 HSD17B12 HSD17B7 HSP90AB1 HSPB7 HTR1D HTRA1 IARS1 ICMT IDI1 IDNK IER3 IER3IP1 IFI44 IFIT1 IFIT2 IFIT3 IFITM3 IFNAR1 IFRD1 IGIP IGSF10 IKBIP IL17A IL17RB IL1RAP IL20RB IMPA2 INF2 INO80D INSL4 IQCK ISCA2 ITPR1 JAK1 JDP2 JKAMP JMJD7 KATNBL1 KAZALD1 KCNJ12 KCNQ1 KDM5B KIF20B KLHL24 KLHL28 KLHL42 KLHL5 KLRC1 KLRK1 KMT5B KPNA4 KRCC1 KRR1 KRT34 KRT80 KY LAMA1 LAMP2 LAMTOR2 LANCL1 LARS2 LBR LCLAT1 LDLRAD3 LFNG LGALS1 LGALS3 LGR4 LIMA1 LLGL2 LMAN1 LMBRD2 LMNB1 LMO7 LMTK1 LMTK2 LNX2 LPIN1 LRP1 LRP11 LRRC58 LRRFIP2 LSM12 LSM14A LSS LURAP1L LYN LYRM9 MAFG MAK16 MAPKAP1 MAT2B MB21D2 MBNL1 MBOAT7 MBP MDFIC MED10 MED30 MEGF9 MEST METRNL METTL9 MFF MFSD12 MGLL MGME1 MIA2 MIA3 MID1 MIER2 MIGA1 MISP MITF MKNK2 MKRN1 MKRN2 MMP24 MOB3B MOSPD1 MOSPD2 MPZL3 MRPL30 MRPS5 MSANTD4 MSI2 MSMO1 MSN MT-CO1 MT1H MT2A MTAP MTARC1 MTHFD2 MTHFS MTO1 MTPN MTRES1 MUSK MVD MYADM MYLIP MYLK MYO19 NAB1 NAP1L1 NAPG NCBP2 NCEH1 NCSTN NDFIP2 NDST1 NECAP1 NEDD9 NEFH NEURL1B NEXN NF2 NFIA NFIB NIN NINJ2 NKD2 NMD3 NMRK1 NOLC1 NOTCH2 NOX4 NPC1 NR4A1 NRP1 NT5C2 NT5E NT5M NUAK1 NUAK2 NUDT21 NUDT7 NUP98 NUPR1 NXT2 OASL ODC1 OGFRL1 OLFM1 OLFML2A OLR1 OSBPL5 OSTM1 P3H2 PABPC1 PADI3 PAFAH1B1 PAGR1 PALS1 PANK3 PAPSS1 PCID2 PCK2 PCNA PCOLCE2 PCSK9 PCYOX1 PDCD4 PDE2A PDE5A PDGFRB PDHX PDLIM5 PEA15 PECAM1 PER2 PERP PFKM PGM3 PHACTR4 PHC3 PHF20 PHLDA2 PIGK PIGW PIK3CB PIK3R3 PIKFYVE PIP4K2A PITX1 PKN2 PKP2 PKP4 PLAC8 PLAGL2 PLAT PLCB4 PLEKHA1 PLEKHB2 PLIN2 PLOD2 PLS1 PLSCR4 PLXNA1 PLXND1 PML POLR3C POLR3G POT1 PPEF1 PPFIBP1 PPP1R9A PPP2R5C PPP3R1 PPP6R3 PRB2 PRDX3 PREP PRMT3 PRR7 PRRC2C PRRG1 PSCA PSME3IP1 PSME4 PSPC1 PTBP3 PTCD2 PTGER4 PTGS1 PTK2 PTP4A1 PTP4A2 PTPN2 PTPRR PTTG1IP PXDC1 PYGL QDPR RAB10 RAB12 RAB2B RAB5C RABGAP1 RALA RAP2A RAP2C RASSF5 RBBP6 RBM47 RBMS1 RBPJ RBPMS2 RC3H2 RCN1 RCOR2 RELL1 REP15 RFK RFTN1 RGS4 RGS5 RHOB RIBC2 RIC1 RIDA RIGI RIPK1 RMDN3 RMI2 RMND5A RND3 RNF11 RNF115 RNF130 RNF141 RNF144B ROBO1 ROCK2 RPRD1A RPS27L RRAGD RRM2 RRM2B RTKN2 RYBP S100A2 S100A3 S100A4 S1PR3 SACM1L SAMD12 SCAMP1 SCARA5 SCML1 SCYL3 SEC14L1 SEC16A SEC24A SECTM1 SEL1L SEPTIN7 SERPINB5 SERTAD3 SESN1 SESTD1 SETD7 SFXN1 SGCB SGK3 SH3D19 SH3RF1 SH3YL1 SLC19A2 SLC22A4 SLC25A22 SLC25A23 SLC2A4RG SLC30A5 SLC30A7 SLC31A1 SLC35A4 SLC35D2 SLC3A2 SLC45A4 SLC49A4 SLC6A15 SLC6A8 SLC7A5 SMAD1 SMAD3 SMAP1 SMARCAD1 SMG1 SMG5 SMIM14 SMIM19 SMIM7 SMN1 SMURF1 SNAP23 SNAPC3 SNRNP200 SOAT1 SOD2 SORBS1 SPAG1 SPEF2 SPG21 SPINK4 SPON2 SPOPL SPSB2 SPTBN1 SPTLC1 SQLE SQOR SREK1IP1 SRPK2 STAM STAT5B STK17B STK32B STRA6 STX17 STX7 STYX SULF2 SUN1 SUV39H2 SYCE2 SYNPO SYPL1 SYTL4 TAF12 TAF5L TAF6 TANC1 TANC2 TANK TATDN3 TBC1D12 TBX1 TCAIM TCEA3 TCF19 TCFL5 TCIM TERF2 TGFB1 TGFB2 TGFBI TGOLN2 THRA THUMPD1 TIGAR TIMM10B TJP2 TK2 TM4SF1 TMED2 TMEM106B TMEM107 TMEM123 TMEM158 TMEM168 TMEM37 TMEM45B TMEM50A TMEM64 TMPO TMTC1 TMTC3 TMTC4 TMX1 TNFRSF10B TNFRSF10D TNFRSF12A TOR1AIP1 TOR1AIP2 TOR1B TOR3A TPM1 TPPP TRIM58 TRIOBP TRIQK TRMT11 TRMT5 TSC22D2 TSEN2 TSN TSPAN12 TSR2 TST TTC19 TTL TTPAL TUBB TUBG1 TUFT1 TVP23A TVP23B TXNDC12 TXNIP TXNRD1 TYRP1 UAP1 UBA5 UBE2C UBE2Z UBE4B UBXN8 UCHL3 UGT1A6 UHMK1 UHRF1 UPF1 USP31 USP33 USP45 USP47 UST VAMP7 VAV3 VCL VEGFC VMA21 VMA22 VPS26A VWA5A WBP1L WDFY1 WDR33 WDR45B WDR53 WFDC1 WLS WNT10B WTAP WWC1 YPEL2 YWHAH ZBED1 ZC3H11A ZC3H11B ZC3HAV1 ZCCHC2 ZDHHC11 ZDHHC11B ZDHHC21 ZDHHC3 ZEB1 ZFHX3 ZFYVE16 ZFYVE21 ZMPSTE24 ZMYM4 ZNF165 ZNF177 ZNF250 ZNF264 ZNF268 ZNF512 ZNF652 ZNF664 ZNF703 ZNF8

Column: supp_gkv1471_nar-01762-z-2015-File013.xlsx-Overlap_siE2F7_siE2F78_array-Unnamed_9
Caption: SUPPLEMENTARY DATA
Genes (211): ABCB6 ACTB ADAMTS4 ADGRG1 ADGRG2 ADGRG6 ADRB2 AGFG2 AHR ALDH1A3 ANGEL2 ANK3 ANP32E AP1S2 ARL6IP6 ARRDC3 ATP2B4 B3GNT2 BCL7A BLTP3A BORCS8 C16orf95 C2orf15 C5orf24 CALD1 CARD16 CARD6 CBR3 CCDC34 CCDC91 CCM2 CCNG1 CDC14B CDC45 CDC50A CDCA7 CDK2 CDKN1B CDT1 CENPH CENPM CENPU CHM CIAO1 CKB CLDN12 CLIP4 CSTF3 CUL5 DAZAP2 DCUN1D1 DDIAS DDX60 DENND11 DGCR2 DHCR7 DHFR2 DNAJC16 DSCC1 DUSP16 DUT E2F1 EEA1 ESCO2 EXT1 FAAH2 FAM13C FANCE FANCG FBXO5 FNDC3B FNIP2 FOXN4 FTHL17 FZD6 GALNT7 GATA6 GBE1 GDE1 GINS2 GINS4 GLRX GPHN GTF3A H2BC12 HAUS1 HHAT HJURP HMGN5 HNRNPA1 HNRNPA1L2 HSP90AA1 HSPA14 IGF2BP2 IL18 IREB2 IRS1 ISG15 ITPR3 JMJD7-PLA2G4B KCNJ2 KIF5B KLF3 KLHL23 LAMC1 LIMD1 LRATD2 LRR1 LRRC1 LY6K LYPLA1 LZTR1 MAP2K4 MCM6 MCUB MGAT2 MLH1 MND1 MPDZ MPP1 MRPL19 MRPS6 MSH6 MTHFD1 MTMR4 MTR MYB N4BP2L2 NAA35 NAA50 NDC1 NEU1 NSD2 NUFIP2 NUSAP1 OTUD6B OTULINL PABPC3 PACRGL PAIP1 PARD6B PBK PCMTD1 PEX13 PGM2L1 PHLDB2 PIGH PIK3C2B PLK2 PLSCR1 PODXL POLD3 PPAT PRC1 RAB27A RAD51 RASSF2 RB1CC1 RETREG3 RNF19A SAC3D1 SCN1A SDCBP SEPTIN10 SGK1 SGMS1 SHROOM3 SKA3 SLBP SLC10A3 SLC16A1 SLC16A7 SLC2A3 SLC41A2 SLF1 SMCHD1 SPAG9 SPC25 SPSB1 SRD5A1 STAU2 STMN1 STMN4 SVIP TARP TBL1XR1 TDRKH TENT5A TIPIN TK1 TLCD4 TMCC1 TMEM181 TMEM97 TPCN1 TRIM23 TSPAN3 TUBE1 UBE2Q2 UNG WDR76 WEE1 WNT5A WWC2 XIAP ZC3H7B ZCWPW1 ZDHHC17 ZNF367 ZNF534 ZXDB

Column: supp_gkv1471_nar-01762-z-2015-File013.xlsx-Overlap_siE2F7_siE2F78_array-Unnamed_11
Caption: SUPPLEMENTARY DATA
Genes (672): AASDHPPT ABCC3 ABRAXAS1 ACSL3 ACSS2 ACTR3B ACVR2B ADAMTS1 ADARB1 AFF1 AIG1 AJUBA AK3 AKAP12 AKIRIN1 AKR1C1 AKR1C2 AKR1C3 AKR1C4 ALDH3A1 AMOTL2 ANAPC1 ANGPTL4 ANKRD13A ANKRD2 ANKRD39 ANKRD46 ANO10 ANXA1 ANXA3 AOC3 AP1M2 AP1S3 APAF1 APIP APOO APPL2 AREG ARFGAP2 ARFIP1 ARHGAP11A ARHGAP12 ARHGAP42 ARHGEF18 ARNT2 ARPC1A ASAP1 ASB8 ASB9 ASZ1 ATAD1 ATF3 ATG12 ATG2A ATP11A ATP11C ATP8B1 AZIN1 BAG2 BCLAF1 BDKRB1 BDNF BDP1 BIRC3 BLOC1S5 BLOC1S6 BMP2 BMP5 BNIP3L BORCS7 BRWD3 BTBD1 C10orf90 C11orf86 C1GALT1C1 C2orf68 C4BPA C4BPB CA12 CABLES1 CACNB2 CAMKK1 CAMSAP1 CAMSAP2 CANX CAPN10 CASP4 CASP5 CAVIN1 CBFB CBX5 CCDC125 CCL5 CCN1 CCN2 CCND1 CCNT2 CCSAP CD36 CD46 CD9 CDC23 CDK12 CDK16 CDK6 CDKN3 CDNF CDYL CENPQ CEP19 CFB CFL2 CFLAR CGA CHCHD3 CHML CHRNA9 CITED2 CKS1B CLCN4 CLCN6 CLDN1 CLDND1 CMTR2 CNKSR3 COPA CORO1C CPD CPLANE1 CRIM1 CRTC3 CSF2RA CSNK1E CSPG4 CSRP1 CTAGE4 CTAGE9 CTDSPL2 CTNNA1 CTNNB1 CTPS1 CTTNBP2NL CUL4A CUX1 CYB5R4 CYP1B1 CYP51A1 CYTH3 DAAM1 DAB2 DAG1 DBT DCAF12 DCBLD2 DCP1B DCP2 DCTN4 DCTN5 DDAH1 DDB2 DENND6A DHCR24 DHFR DIDO1 DIP2B DKK1 DMAP1 DNAJB4 DNAJB9 DOK7 DPY19L1 DPYSL2 DRC8 DUSP5 DYNC1LI2 DYNLT2B DYRK2 E2F2 E2F5 EDEM3 EDIL3 EEF1E1 EFCAB11 EFEMP1 EFHD2 EGFR EI24 EIF3C EIF4E EIF4EBP2 EIF4G2 EIF4G3 ELAPOR1 EMP1 EMP2 ENOX1 EPAS1 EPB41L5 EPCAM EPS8 ERLIN1 ERLIN2 ETF1 ETV1 FADS1 FAM111B FAM174A FAM241A FAM91A1 FAP FBLN1 FBXO4 FDFT1 FGD4 FGFBP1 FGFR2 FHL2 FMN2 FMR1 FNTB FOXO6 FRAT2 FRMD8 FTSJ1 FYN FZD10 FZD4 GABARAPL1 GADD45B GALNT2 GATM GCC1 GDA GDF15 GHITM GINS1 GLA GLS GLUL GMCL1 GMCL2 GNB4 GOLGA3 GOLT1B GOSR2 GPD2 GPER1 GPR180 GPRC5A GSN GULP1 GXYLT1 H1-0 HADH HDGFL3 HECA HEG1 HERC5 HEXIM1 HINT3 HIPK2 HIPK3 HMGB3 HMGCR HMGCS1 HMGN1 HMGN2 HNMT HNRNPA0 HOMER1 HPS5 HSD17B12 HSD17B7 HTR1D HTRA1 ICMT IDI1 IER3 IER3IP1 IFI44 IFIT1 IFIT2 IFIT3 IFNAR1 IFRD1 IGIP IGSF10 IL17RB IL1RAP IL20RB IMPA2 INF2 INO80D INSL4 IQCK ISCA2 ITPR1 JAK1 JDP2 KATNBL1 KCNJ12 KCNQ1 KDM5B KLHL24 KLHL28 KLHL5 KLRK1 KMT5B KPNA4 KRCC1 KRT80 LAMA1 LAMP2 LARS2 LBR LCLAT1 LFNG LGALS1 LGR4 LIMA1 LLGL2 LMBRD2 LMNB1 LMO7 LMTK2 LPIN1 LRRC58 LRRFIP2 LSM12 LSS LYN MAFG MAK16 MAPKAP1 MAT2B MB21D2 MBNL1 MBP MDFIC MED10 MED30 MEST METRNL METTL9 MFF MFSD12 MGLL MGME1 MID1 MIGA1 MISP MITF MKRN2 MMP24 MOB3B MOSPD1 MOSPD2 MRPL30 MRPS5 MSMO1 MSN MT1H MTAP MTARC1 MTHFD2 MTO1 MTPN MTRES1 MUSK MVD MYLIP MYLK MYO19 NAP1L1 NAPG NCBP2 NCEH1 NDFIP2 NDST1 NECAP1 NEDD9 NEFH NEURL1B NEXN NF2 NFIA NFIB NIN NINJ2 NKD2 NMD3 NMRK1 NOX4 NPC1 NR4A1 NRP1 NT5C2 NT5M NUAK1 NUAK2 NUDT21 NUDT7 NUP98 NUPR1 NXT2 OASL OGFRL1 OLFM1 OLFML2A OLR1 OSTM1 P3H2 PABPC1 PAFAH1B1 PAGR1 PANK3 PAPSS1 PCID2 PCNA PCOLCE2 PCSK9 PCYOX1 PDCD4 PDE2A PDE5A PDGFRB PDHX PDLIM5 PEA15 PER2 PERP PFKM PHACTR4 PHC3 PHF20 PHLDA2 PIGK PIGW PIK3CB PIK3R3 PIKFYVE PIP4K2A PITX1 PKN2 PKP2 PKP4 PLAC8 PLAGL2 PLAT PLCB4 PLEKHA1 PLEKHB2 PLIN2 PLS1 PLSCR4 PLXNA1 PLXND1 POLR3C POLR3G PPFIBP1 PPP1R9A PPP2R5C PPP3R1 PPP6R3 PREP PRMT3 PRRC2C PRRG1 PSPC1 PTBP3 PTGER4 PTGS1 PTP4A1 PTP4A2 PTPN2 PTPRR PTTG1IP PYGL RAB10 RAB2B RABGAP1 RALA RASSF5 RBMS1 RBPJ RBPMS2 RC3H2 RCN1 RCOR2 RELL1 REP15 RFTN1 RHOB RIBC2 RIC1 RIDA RIGI RIPK1 RMDN3 RMI2 RMND5A RND3 RNF11 RNF130 RNF144B ROBO1 ROCK2 RPRD1A RPS27L RRAGD RRM2 RRM2B RTKN2 RYBP S100A2 S1PR3 SACM1L SAMD12 SCAMP1 SCML1 SCYL3 SEC14L1 SEC24A SECTM1 SEPTIN7 SESTD1 SETD7 SFXN1 SGCB SGK3 SH3D19 SH3YL1 SLC19A2 SLC22A4 SLC25A22 SLC25A23 SLC30A5 SLC31A1 SLC35D2 SLC3A2 SLC49A4 SLC6A8 SLC7A5 SMAD1 SMAD3 SMAP1 SMARCAD1 SMG1 SMG5 SMIM14 SMIM19 SMIM7 SNAP23 SNAPC3 SNRNP200 SOAT1 SOD2 SORBS1 SPAG1 SPEF2 SPG21 SPINK4 SPON2 SPOPL SPSB2 SQLE SQOR STAM STAT5B STK17B STX7 STYX SUV39H2 SYCE2 SYNPO SYPL1 SYTL4 TAF12 TAF5L TAF6 TANC1 TBC1D12 TBX1 TCAIM TCEA3 TCF19 TCIM TERF2 TGFB1 TGFB2 TGOLN2 THRA THUMPD1 TIGAR TIMM10B TK2 TM4SF1 TMED2 TMEM106B TMEM107 TMEM123 TMEM158 TMEM168 TMEM45B TMEM64 TMPO TMTC1 TMTC3 TMTC4 TMX1 TNFRSF10B TNFRSF12A TOR1AIP2 TOR1B TPM1 TPPP TRIQK TRMT11 TRMT5 TSC22D2 TSEN2 TSN TSPAN12 TSR2 TST TTL TTPAL TUBG1 TUFT1 TVP23B TXNDC12 TXNRD1 TYRP1 UAP1 UBA5 UBE2C UBE2Z UBE4B UBXN8 UCHL3 UHMK1 UHRF1 UPF1 USP31 USP33 USP45 VAV3 VEGFC VMA21 VWA5A WBP1L WDFY1 WDR45B WDR53 WFDC1 WLS WNT10B WTAP WWC1 YWHAH ZC3H11A ZC3HAV1 ZCCHC2 ZDHHC21 ZEB1 ZFYVE16 ZFYVE21 ZMYM4 ZNF165 ZNF264 ZNF268 ZNF8
